Paper: PMC10300041
Gene lists read by software from the paper's tables and supplementary files (Rummagene). Names were converted to human gene symbols, whatever the organism studied; row order is not kept.

Column: 41419_2023_Article_5863.pdf-1-IL8
Genes (7): MSLN, EMP1, SAA1, FIBIN, HPGD, TSPAN1, CLIC3
